Paper: PMC8595241
Gene lists read by software from the paper's tables and supplementary files (Rummagene). Names were converted to human gene symbols, whatever the organism studied; row order is not kept.

Column: Data_Sheet_2.xlsx-B-Unnamed_2
Caption: each condition (see Supplementary Methods in Supplementary Material 1; Supplementary Tables A, B in **Supplementary Material 2**)  Click here for additional data file
Genes (348): ADCY8, ADGRL3, ADRA1A, ADRA1B, ADRA1D, ADRA2A, ADRA2B, ADRA2C, ADRB1, ADRB2, ADRB3, AGRP, AIF1, AKT1, AKT2, AKT3, ANK3, APLN, APOE, ASMT, ATP1A2, ATP1A3, AVP, AVPR1A, AVPR1B, BAG1, BCL2, BDNF, BECN1, BID, BMAL1, C4B, C5, CACNA1C, CADM1, CAMK2A, CAMK2B, CAMK2D, CAMK2G, CAMK2N1, CAMK4, CASP3, CAT, CCK, CCL11, CCL2, CCL24, CCL27, CCL5, CCND1, CDH13, CDK5RAP2, CDKN1A, CHAT, CHRM2, CLOCK, CNR1, CNTFR, CNTNAP2, COMT, CREB1, CREB3, CREB5, CREM, CRH, CRHR1, CRHR2, CRP, CRY1, CRY2, CSNK1D, CSNK1E, CXCL10, CXCL8, DBH, DBI, DEPTOR, DLK1, DMD, DNMT1, DNMT3A, DPP6, DRD1, DRD2, DRD3, DRD4, DRD5, EEF2, EEF2K, EGR1, ERBB4, FGF1, FGF2, FGFR1, FKBP5, FLOT1, FLT1, FOS, FOXP2, FTH1, FTL, GABBR1, GABBR2, GABRA1, GABRA2, GABRA3, GABRA4, GABRA5, GABRA6, GAD1, GAD2, GAL, GCG, GDNF, GFAP, GH1, GIT1, GLO1, GLP1R, GLUL, GNG4, GNG7, GPER1, GPX1, GPX2, GPX3, GPX4, GPX5, GPX6, GPX7, GRIA1, GRIA2, GRIA3, GRIA4, GRIK1, GRIK2, GRIK3, GRIK4, GRIK5, GRIN1, GRIN2A, GRIN2B, GRIN2C, GRIN2D, GRIN3A, GRIN3B, GRM1, GRM2, GRM3, GRM5, GRM7, GRM8, GSK3A, GSK3B, GSR, HCRT, HCRTR1, HCRTR2, HDAC4, HDAC6, HDAC8, HDC, HMGB1, HRH1, HSPD1, HTR1A, HTR1B, HTR2A, HTR2B, HTR2C, HTR3A, HTR3B, HTR4, HTR5A, HTR7, IDO1, IDO2, IFNG, IFNGR1, IFNGR2, IGF1, IGFBP2, IL10, IL12A, IL12B, IL13, IL16, IL17A, IL1A, IL1B, IL1RN, IL2, IL2RA, IL2RB, IL4, IL5, IL6, IRS2, KCNAB1, KCNJ6, KCNK1, KDR, KISS1, KRAS, KSR2, LAMA1, LCN2, LEP, LGALS3, LTA, MAOA, MAOB, MAPK1, MAPK11, MAPK3, MC4R, MECP2, MEF2C, MLST8, MMP2, MMP7, MMP9, MTOR, NCAM1, NCAN, NDUFS7, NEGR1, NF1, NFE2L2, NFKB1, NFKB2, NGF, NGFR, NLGN4X, NOS1, NOS2, NPAS2, NPAS4, NPS, NPSR1, NPY, NPY2R, NR3C1, NR3C2, NR4A2, NTF3, NTRK2, NUCB2, OPRD1, OPRK1, OPRL1, OPRM1, PAH, PENK, PER1, PER2, PER3, PHLPP1, PLAT, PLCB4, PLCG1, PLCG2, PNKD, POMC, PON1, POU4F1, PPARGC1A, PRKACA, PRKACB, PRKACG, PRKCA, PRKCE, PRKCG, PRKCH, PRKN, PTGS2, PTN, PTPA, PVALB, PYY, RC3H1, RGS2, RIMS1, ROCK1, ROCK2, RPS6KA3, RPS6KB1, RPS6KB2, RPTOR, S100A10, S100B, SHC1, SIRT1, SLC18A2, SLC1A2, SLC1A3, SLC6A1, SLC6A2, SLC6A3, SLC6A4, SLC9A9, SLITRK1, SMAD2, SMAD4, SMAD7, SNAP25, SOD1, SOD2, SOD3, SPX, STAT1, STAT6, STX1A, SYNE1, SYNGAP1, TAAR1, TAC1, TAC3, TACR1, TACR2, TACR3, TDO2, TENM4, TET1, TGFBR1, TGFBR2, TH, THRB, TIMP2, TLR2, TLR4, TNF, TNFRSF1A, TNFRSF1B, TPH1, TPH2, TSC1, TSC2, TYK2, UCN, UCN2, UCN3, ULK4, VAMP2, VDR, VEGFA, WNT4, YAP1

Column: Data_Sheet_2.xlsx-F-Unnamed_2
Caption: each condition (see Supplementary Methods in Supplementary Material 1; Supplementary Tables A, B in **Supplementary Material 2**)  Click here for additional data file
Genes (55): AKT1, AKT2, AKT3, AVP, CAMK2A, CAMK2B, CAMK2D, CAMK2G, CXCL8, CYBB, EGFR, ERBB2, ERF, GHRL, GNB1, GNG2, HTR1A, ITPR1, ITPR2, ITPR3, MAP2K7, MAP3K1, MAP3K7, MAPK1, MAPK10, MAPK11, MAPK12, MAPK13, MAPK14, MAPK3, MAPK8, NFKB1, PPP2CA, PPP2CB, PPP2R1A, PPP2R1B, PPP3CA, PPP3CB, PPP3CC, PPP3R1, PPP3R2, PRKCA, PRKCB, PRKCZ, PTK2, RAC1, RAC2, RAC3, RIPK3, SP3, STAT3, TNF, TNFAIP3, TNFRSF1A, TRAF6

Column: fpsyt-12-741170.nxml--Unnamed_0
Caption: 1. This information was integrated into the TPMS technology-based MoA models for each drug. **Table 1**  Identified protein targets for lisdexamfetamine and methylphenidateTAAR1SLC18A2SLC6A3SLC6A2SLC6A4MAOAMAOBHTR1A
Genes (8): HTR1A, MAOA, MAOB, SLC18A2, SLC6A2, SLC6A3, SLC6A4, TAAR1
